Paper: PMC13575156 (part 9 of 18)
Source: Rummagene, which extracts columns of genes from supplementary tables. Genes are given as human symbols even where the study used another organism, and not in the table's order.

Column: 42003_2026_10802_MOESM5_ESM.xlsx-ts_e42CPIZ_results-Unnamed_1
Genes (1850): ARG2, SLC25A51, GTF2E1, PTPRO, PRDM15, RALYL, P2RY8, TCP1, CCDC116, MPP1, ABITRAM, KCTD6, HPF1, SEL1L, DOP1B, PCSK1, PLCB1, DPYSL3, JDP2, FAM8A1, AP2S1, OIP5, MDN1, GABRA4, UFM1, GFPT1, PRKAR1A, WDR47, NAXD, RIMKLB, LRATD1, FAM20C, CLMP, SNAP47, CCDC91, SPATS2, ATIC, NLRC5, BRD7, MSH3, ZNF45, VWA5B1, LRRC69, DYNC1I1, ARHGAP15, RAB18, PKP2, VSNL1, OGT, PLSCR5, PA2G4, TPBG, GTF2B, PITRM1, CTTNBP2NL, SYT9, QPCT, PSD3, DNAH7, FAM131A, SLC35F1, RTL4, CCDC71L, METAP1, TENT4B, MRPL44, LAMA2, VCF1, BLTP1, EIF3C, OLA1, ZC2HC1B, RUVBL1, EXTL2, ARID5B, CHRM2, ACYP1, NBAS, EXOC5, BEND6, HPRT1, EIF2B3, ATG5, COG3, SERPINB8, FTSJ3, PTEN, ACVR1, SLC9A7, ZNF7, LCMT1, ZNF713, IPO11, ARFGEF3, TENT5A, DCTN6, FASTKD1, PIK3R1, TBL2, RAB31, SYT16, PTCD2, PMPCB, TRAFD1, AIFM1, VMA21, SLCO4A1, PHLPP2, CRMP1, NTNG2, MMGT1, PRDM8, DTD1, RIC3, RIMS1, SAMTOR, NOC3L, AP4S1, MTX2, VPS8, EIF4A2, ABLIM1, SCAMP1, WDCP, SLC27A2, TTC23L, SLC25A26, GUCY1A2, CEPT1, DR1, ARMC1, YPEL5, POLR2B, ST6GALNAC3, CSE1L, SC5D, ADSS2, RAB2A, SPRN, CDH13, CFDP1, SLC2A13, RRP15, RNF145, ANXA3, NUDT10, BMERB1, RASGEF1A, MAPK8, SCAPER, NTM, CPS1, FAR2, MMP24, SGCG, CFAP97, RAB3C, ARPC4, ANKRD46, GNG2, RASL11B, SLC13A4, MIPEP, FAM114A2, RAB3B, LRRC49, FNTB, SVOP, SNRNP48, ZNF705B, ARRDC1, CCDC112, UXS1, GPR143, PABPC1, ELMOD1, STOM, SLC26A8, GATA4, RASGEF1B, MINDY3, AFTPH, GABRB3, ITPRID1, DCUN1D5, SLC61A1, SEPTIN6, PRKAA2, SNX12, AHCY, SLC25A14, AHR, UBE2W, LIPG, DLD, SLC38A1, TENM2, GPR149, SSBP2, EFTUD2, SIAH2, RECQL, VAPA, RPP40, WASF1, NAE1, RYBP, NELL1, RBM24, EIF1AD, CHN1, PHF24, AFG1L, CNTNAP3, KIF3A, ZDHHC6, RUFY3, LRRTM4, PIGA, PSMD10, CYP20A1, CCDC184, CPTP, AKTIP, TRUB1, DNAJB5, WNT2, PALM3, STAU2, GLRX, SGPP1, TRHDE, ZFYVE9, R3HCC1, IARS1, ALDH1L2, SERPINI1, PJA2, ESAM, TPM1, SRPK2, NUDT7, CHST8, MTPN, ANKRD12, DCN, CAB39L, KLF9, SF3B5, BBS9, ARHGAP18, USP16, SCO1, HSPA5, UBE2K, FCRL6, PDE6D, RAP1GDS1, TERF2IP, RUNDC3B, STXBP5, LIN7C, ATG4A, SACS, LARS1, CDH8, OBI1, SAMD8, PABPC5, MEF2A, QPCTL, TIPRL, RHOU, BRCC3, POSTN, DDA1, KARS1, ME1, USP33, RTN1, FEN1, SRGAP2, CDK14, FASTKD2, KLHL14, SLC5A5, POLR3A, CCT8, DUSP5, ARPIN, CACNA1E, CYRIA, CNOT10, ATE1, HPS4, PYGB, NMNAT1, PRELID3A, CDC37L1, RBM27, SLC39A6, OXCT1, SLITRK5, ZNF624, RASL10A, RND1, MEF2B, TUBB3, AGFG1, DLK2, MAPRE2, RTF1, CDC23, GABRA6, DGKE, PTCHD3, SHOC2, VSTM5, CSMD1, GABRG2, KIF16B, PFDN1, NMNAT2, HTATSF1, VPS13A, PTCHD1, BMAL2, GRM5, MTFMT, HOMER2, RFESD, CPNE4, SLC22A6, COX7A2L, RNF2, TUSC3, NDRG1, SCN9A, TMEM9B, CDH6, GTF2H3, DAW1, ST6GALNAC5, SGK3, NAV3, ROBO2, BMPR1B, OSBPL6, PCDH18, RAB11A, MC5R, ADGRL2, MOB4, ARL6IP5, NSG2, AMER1, ADCK1, ACTR2, PSMD12, PCMTD2, TCF4, ITFG1, MRPL14, EML1, VPS53, YIPF5, ELAPOR1, NWD2, REPS2, CCDC125, LEMD3, SBSPON, ATF2, PRPF4, CD96, KCNIP2, PRMT8, SRPRB, ZNF774, MALRD1, FUBP1, PPP1CB, AHNAK2, RAB23, MGAT4A, RBM28, TPP2, GALNTL5, MICU1, WDR5B, TMED10, MIA3, ENY2, PTDSS1, ARMC2, PANX1, NXPE3, WDR11, KLHL1, CABP1, MCPH1, HEBP2, HS2ST1, HYCC1, UNC5C, LRFN5, NECAP1, TRIM67, CNOT4, NRG3, TLCD4, UFD1, EIF2S1, HRAS, RER1, IMPDH1, METTL21A, UST, OPA1, ENDOD1, ACTR10, MDH1B, ADAM23, MRPS23, YWHAB, NPY1R, SLC35B1, ZYG11A, BCAT1, MOSPD1, LRIF1, PTPRK, GPR21, EXOSC6, XPNPEP1, TMEM167B, KLHL32, POT1, PPP1R12B, CXADR, LONRF1, DIMT1, ORC5, SYNGAP1, FAM241B, RCAN1, PRKCZ, G3BP1, UTRN, RBL2, CCDC32, CCP110, C1QL3, MTHFD2, TMEM50B, CPD, KLF8, ACAT2, ZNF365, CAP2, UTP11, FAM3C, SLC45A3, NME7, ADPGK, OSBPL1A, COL21A1, ZNF329, PRKCB, CAPRIN2, SMYD3, DNM1L, MIMS1, RIMKLA, RAB27B, CSRNP3, MRPS5, LUC7L3, ARF5, ACTR6, KCNK12, HSPA13, LARP1B, MIER3, RORB, KCNMA1, DNAJC7, GAP43, TRMT6, RABGAP1L, EPCAM, NBEA, ZNF394, WDR46, RAI2, USP46, PALB2, GDAP1, EFL1, MAPT, DLGAP2, HLF, ARHGAP20, SPATA7, CPXM2, TMEM181, CRYL1, ARHGAP22, EIF4E, MRPL39, ABCC4, OPRK1, FOXJ3, WARS2, GEMIN6, PPP2CA, SCYL2, CHCHD6, FARSB, NEO1, TRAPPC11, DCAF6, EHBP1, AASDHPPT, CNTN3, ABCD3, THG1L, CHCHD4, CALM1, CEP19, CDIPT, FBXO25, BTBD1, SLC41A2, CUL3, RNF146, CRNKL1, LRRC57, SOD1, CFAP20, TIMM22, GRSF1, MMUT, TMEM67, THBS4, EPM2AIP1, PCDH20, VPS26C, ASB13, PHF20, PAK3, PPFIBP1, VLDLR, STMN1, NPBWR1, GNPTAB, COIL, DIPK2A, TFB2M, CNKSR2, TMOD1, THBS1, RAB33B, NIPAL4, NUBP1, SKIL, CCDC80, CYTIP, MFAP3, ZYG11B, B4GALT5, FXN, GFRA3, CACNA1C, ZBTB9, MTIF2, SNTG1, GSTO2, TOPBP1, TYW2, NDUFS1, COCH, ZFP30, MINDY4, RELN, CTNNA2, RUNX1T1, AKR1E2, MTUS2, PKIA, ANK3, TBCB, NDUFA9, STYK1, CACNA2D3, GPR85, HARS1, GRM7, USP14, ZDHHC2, APP, ME2, CNOT2, SYNE1, FBXO28, RTL5, ADAMTSL3, TUFM, GRID2, CRBN, HMGCS1, TMEM150C, DERL2, BACH2, ATP6V1H, NIFK, TCEAL1, SMARCC2, GRIP1, BRMS1L, RGL1, LGALSL, WDR3, LRRTM1, BDH1, NDUFAF7, MRPL34, TNPO1, HEATR6, NDST3, CEBPZ, MRPL18, WDR55, POLR3G, LRPPRC, CRIM1, NPEPPS, FGF12, DYNLRB2, CCKBR, AGPAT5, SLBP, GLRX3, ARMCX1, COPS8, ANKRD44, CYP26B1, STARD4, RBP4, CSNK1G1, TXNDC15, IBTK, SLC30A4, GSKIP, NEFM, NKRF, STAC, THADA, AP1S1, MIOS, TCTN1, KCNH3, IER5L, MYH10, SERPINE2, RARB, ZNF514, CHAF1B, IL1RAP, ROPN1, CALU, TRPC5, SLC8A1, INTS12, ARPP21, ADAM22, SERPINB1, UBE3D, ZNF565, ASCC3, BTAF1, LUM, CAMK2B, CCDC6, PRKG1, CACNA2D1, ABI2, CHP1, BEX3, TMEM17, TMEM168, PROKR2, SLC38A7, KCTD3, EIF2B4, CADM2, MED7, PRORP, NME2, STX18, VIPAS39, HPSE2, IFNAR1, LEO1, NAP1L4, AFG3L2, RAP1B, OTULINL, DPYSL2, COQ2, GPD2, CSTF1, LRRN3, HECW1, SLC23A2, PTGR1, TXNL1, PSMD1, FABP3, MAP3K5, GPM6B, LSM6, ACOT7, OSER1, ZBTB33, CYP4X1, CUL5, PPP6C, KCNB2, AKT3, ZFAND5, SIKE1, CFAP36, PSMD11, PCYOX1, GGH, DNAJC24, COX19, KDM4C, RAB3IP, NEXMIF, CADM3, DNAJC10, IPO5, SHF, RANGAP1, MMD, PROSER2, ZBED4, HCCS, SUCLA2, RAB15, KIAA0408, EFHC1, ATP1B1, ALS2, TRMT5, TSLIG3A, AARSD1, AGBL3, ELOC, CCNQ, UTP4, GCAT, ETF1, OCIAD1, PTPRE, MRPS22, THAP1, DFFB, TAB3, SCN3B, BMAL1, NEB, L3MBTL3, PTAR1, TSC22D1, SNRNP27, CACNA1D, ATP2B1, AGTPBP1, CSNK2A1, NLK, LONP2, SLC29A1, ATRNL1, TMEM200A, BRS3, PLAGL1, NFE2L3, YPEL4, TMTC1, WIF1, NDUFAF4, POLR1E, PECR, REV3L, PDCD10, TMEM254, COPB1, FBN2, TMC7, DRC7, ATP6V0B, STAM, ZNF12, SOSTDC1, TOX3, SOWAHB, CORO1A, CCT2, LPGAT1, SHISAL2B, NOP56, AK3, RARS1, ZNF239, GRP, SPEF1, DUSP14, IHO1, KLHL8, MS4A2, KCNT2, SAR1B, FBXL2, CYP27C1, NIF3L1, DHX57, STN1, ANKS1B, TOMM70, GJA3, DNAJC17, EPHA6, SRP9, RTN4, FH, RTN4RL2, DNAJC27, SMC1B, THNSL1, TRIM36, TIMM23, KDM1A, COG7, ZC3H12B, RGS2, CORO7, KCNK10, SERINC1, DARS2, SPX, ATP6V0D1, INTS10, ODC1, NEGR1, TTLL7, CHORDC1, SAV1, DPH3, GREM1, LRRC8B, METTL2B, EFNA5, STX11, SRSF7, DGAT2, PCLO, BTBD3, STMN4, NPY5R, NAA20, MRPL37, GRIN2B, TXN, CA10, KCNIP4, POLR3B, IL13RA2, FGF13, SLC5A1, PCID2, PLPPR1, ZC3HC1, YWHAZ, KLHL2, TMEM117, PCSK6, ZNF711, CKAP5, ATP6V1C1, CLVS1, NELL2, FASTKD5, DCUN1D1, RNF185, STAMBP, TNPO3, TRMT10A, CHN2, SMKR1, FKBP1A, MAL2, ZFR, PAXX, TMED2, EXOC4, SLC20A1, ABCE1, ATP2A2, PRKCA, RUBCN, XRCC5, CLCN2, ANAPC5, GAREM1, RAB11FIP2, NTF3, ABCA5, FOCAD, NEUROD6, DNAJC11, ANKIB1, TM6SF1, TXNDC9, RRAGD, DMRTB1, P2RX3, CPVL, SDCCAG8, MSC, AFG2B, PIP4K2B, CXXC4, CD8B, FRMPD4, SMARCA2, NOB1, GPR12, SHQ1, PGRMC2, WDR53, CHRM1, FAT4, FECH, RALGAPB, OGFOD1, DDX46, IL6ST, PCDHA1, KCNH7, QTRT1, TMEM35A, ALKBH8, PCDH19, GCLC, CNRIP1, DCPH1, SESTD1, VPS41, SCP2, ICA1, NEDD4L, DOCK9, SEC23A, SMIM13, ZFP69B, DOK4, UBR7, STPG4, WDR41, TWF1, PAFAH1B2, PSMD2, UBE2D1, CHCHD3, CPSF3, EBNA1BP2, DNALI1, JAZF1, RGMB, KCNH5, ST8SIA3, SLC43A1, MAN1A2, LARP4B, GOLT1B, COPS3, PNMA2, CDH20, ATXN7L1, EMC3, LPAR6, RELCH, HERC4, CDK19, ZBTB24, ZNF420, CRP, GART, PPFIA2, FRMD5, SCN2A, PPP1R14C, GTF2H1, UGCG, ARHGEF38, CDC42EP3, CDC123, EMC4, CFAP299, DCLK1, AKAP11, TBC1D30, DOP1A, SATB1, CADPS2, GPNMB, TOMM20L, ZPR1, TMEM69, MAPK3, PIP5K1B, PPP2R2D, FAXC, PSMG2, DLG1, YARS1, H2BC26, GALNT14, FAM216B, NRIP1, DSC3, SYT1, NUCKS1, ACTC1, ARL4D, TSTD2, MDM2, CLASP2, CLCN3, MAPK9, HSD17B7, KLF6, LGR6, RAD51D, CCT6A, GPR155, TADA2B, GDA, DNAJC2, PLAA, ZDHHC23, SLC35E4, LAMP5, SKIC3, EFCAB6, PSMD13, FBXO21, USP31, RDH12, INSYN2A, SHISA2, PRELID2, KCNS2, ERC2, SPG11, YWHAG, SPOUT1, RBM11, CCDC66, NECTIN3, REV1, DSC2, RHOBTB1, PRRG1, RPA2, ST8SIA4, DUSP12, TSPAN2, ZW10, SRBD1, TRMT9B, CMAS, KBTBD8, LINGO2, FFAR4, PLCXD2, NECAB1, ZRANB1, TRPV2, WDR12, COMMD1, CNTNAP4, STMN2, RNGTT, CPNE8, EXOC2, PRSS53, EPHA4, SFXN3, EPHB6, SPTLC2, BTF3L4, POP7, CAMLG, JAK2, JAKMIP2, REEP2, SCN3A, TMC5, OPCML, DGKI, DLEU7, NMD3, CFAP206, ZBTB18, SPIN1, GOLM2, SPRYD7, AREL1, MYO5A, MEGF9, SLC19A2, SAMM50, INIP, ANO4, ANKRD27, SASH1, ZNF428, SLC39A9, UPRT, POLR1F, SAMD9L, RNF19B, FGF5, ZRANB3, NHP2, TAF12, ARPC2, ZDHHC17, GCA, DNAJB1, KCTD13, DCX, ACSL3, KPNA3, HBEGF, SPINK5, TNKS2, PNPLA8, LZIC, BBS10, ADGRB3, SEPHS2, URM1, KCNH1, POLD3, HIF1A, CFL1, DMTF1, NUDCD3, SLCO3A1, FASTKD3, VCP, REXO2, DNAJC15, SERPINB4, NAMPT, LMBRD1, EFCAB5, DENR, COPRS, FBXO17, LSAMP, UBE2J1, SLC17A6, SLITRK2, SBDS, ZNF19, NSG1, ATAD1, CIAPIN1, TPST1, AKAP7, RNF103, LMO4, CDH7, FBXW11, KTN1, CRIP2, XPOT, NIPA1, SLC16A7, GPR180, DDX1, CASP8AP2, PSMD6, KIAA2012, SHISAL1, ELL2, MED30, NR1D2, MRPS30, WDR36, VPS45, EXOC6B, UBE3A, AGGF1, NREP, FAM169A, COQ10A, KHDRBS2, WDR75, GDAP2, HSPA4, MB21D2, HEATR5B, VPS50, PRLR, VSTM2L, NPM3, UBE2F, ATF7IP2, MRPS11, ARMC6, RASGRF2, SLC25A27, LIMCH1, TPST2, GJD2, DAAM1, CARS1, DYNLT1, ZMPSTE24, USP25, PLXDC2, RAC1, SCOC, TMEM65, CCNC, LNPK, RABGEF1, USP6NL, ABHD17B, TRMT61A, LGI1, ANKMY2, NUDT5, MITD1, UBXN2B, RWDD4, CD109, MTMR4, CEP170, RTN3, LIPT1, HS6ST3, MBTPS2, SUCLG1, FAM204A, SLC11A2, BCS1L, PRDX3, TTC5, FLRT2, AK9, IARS2, PPIL1, STRBP, ADAM19, TPR, LYG1, DUSP19, RNF34, LRRC4C, STXBP6, SHTN1, NTRK2, FBN1, PAPOLG, UROS, EIF4G2, UVRAG, NCKAP1, DCAF4, ARL6, MCOLN3, NCDN, POLE4, NCBP1, DEPTOR, CFAP144, NCOA1, NRBF2, TRAM1L1, SLITRK3, TGM3, DCDC2, COPS7B, PSMB3, GAS7, FBXL4, TDG, TSPAN13, TSPAN7, KCNQ4, EIF2B2, PDIK1L, KIF3B, TMEM11, TRIP12, HBS1L, SIDT1, PAQR9, CAMK4, GABRG1, KCNV1, BPNT1, SNAI2, FAM20B, VEZT, GARS1, SPTAN1, KLHL20, FAM131B, FAM171A1, QTMAN, SPEF2, PCDH17, DPPA2, CCT5, RPAP2, CD99L2, GOLGA5, ATP6V1D, UBE2A, ZDHHC24, CAPZB, EXD2, AP2B1, HSPH1, SENP5, SLCO4C1, FUNDC2, EPS8, MPPED2, PICALM, PLCL1, ZNF641, MYCBP2, CFAP298, GPATCH11, EAPP, ORMDL2, GALNT13, RBMS1, ARID4B, GRK4, SPATA9, GFRA1, GNAO1, SEMA7A, ACVR1C, ACACA, SNAPC3, PRKAR1B, TPK1, COG5, RDH14, EXOC1, DNAJC25, NUP88, CWH43, CNOT7, CSGALNACT1, JKAMP, FBXW2, CTPS1, RAPGEF5, ORAI2, DNAJA2, PDCL3, ZNF317, SRPK1, GPR37, TANGO2, STRADB, MLIP, MAP9, DAB2, FRA10AC1, FRY, GPR22, RERG, KIRREL2, AP1G1, RAB2B, PARP11, FER, MRPL13, TIGAR, RIOX2, MFSD1, GALNT3, APTX, KCNA2, SLC25A12, DHPS, AATF, AIDA, CHSY3, LIN7A, FNIP1, ERICH6B, SRP14, GNAL, NME8, DOK5, ENOX1, OSGIN2, TRAPPC6B, SLC1A1, CALN1, ATRN, MTIF3, MAEA, MPV17L, LDAH, GOT2, IREB2, SEC11C, ERGIC3, KLHL23, PDCD2L, NOL11, CNIH3, PDE1C, DYNC1LI1, EIF4G3, HECTD2, GDAP1L1, ASB8, C1QBP, SEC31A, FAM124A, UTP6, NDFIP1, HECTD1, ERCC3, SPSB4, VAT1L, LMTK2, SPHKAP, PREP, OXLD1, TTLL1, PUM2, LRRC55, LSM11, RSRC2, ACBD6, SLC66A3, GLOD4, PDP1, FUT8, HS3ST6, FAF1, IFIT2, GGNBP2, NUDT4, TMEM70, VPS35, TBP, STS, WDR48, UAP1, TRAPPC3, PNO1, TAF7, NSDHL, NSFL1C, DRP2, FOXL1, GOSR2, SCCPDH, PRKACB, MBLAC2, DRAXIN, FAM135B, CDC42EP2, NETO2, ZDHHC9, CADPS, ATP8A1, IDNK, ARAP2, ZNF148, PRR16, MED8, VWA3A, MAPKAP1, MEF2C, AMN1, SUMO3, DAB1, FCHO2, FGF9, SBF2, MPC1, ITGB1BP1, MOGAT2, ADD3, KCNS1, AGPAT4, ERRFI1, LRRC40, CENPC, ZNF214, TRIM23, TNFSF11, ADCYAP1, GABRA2, ELAC2, SLC30A9, ATP1A1, AAGAB, NEURL1B, RRAGB, TAF9, MVD, SLC30A7, PYCR2, PEBP1, EIF3A, SDF2, GMFB, ENOX2, HSPD1, ECPAS, EXOC1L, MED10, SLC6A5, MYLIP, EIF2AK1, MAT2A, LRRC8D, GIPR, DYNC1I2, HSD17B4, CEP41, BDNF, LCLAT1, POLR2I, KLHL7, STX7, PSMB1, MRPL19, B3GALT1, TRIT1, NUDT9, INHBA, TRIM2, OTUD4, INA, GPHN, VIP, TUBB2A, ELOVL4, WDR7, PIGX, LHFPL5, CRACDL, HACD3, IFRD1, BNIP1, POLR1D, CYP51A1, COMMD4, DNAAF10, VDAC3, ZC4H2, CHST9, WARS1, PANX2, NDRG3, YTHDF3, VMP1, FHIP2A, ATL2, MINPP1, SLC38A9, PFDN4, TMEM14A, SH3BGRL, INSIG1, B9D1, UTP18, UBE2G2, IMMT, ZBBX, PPP1R9A, ZDHHC13, PSMB6, MRPS9, ZNF18, TTC3, YTHDC2, KCNQ5, CYP26C1, FBXO7, OPHN1, PLEKHA8, PWP1, MMADHC, ARPC5L, PRCP, RABEP1, ACTR3, VWC2L, PCMT1, WDR19, DYRK2, PARN, APBB2, RBM18, ARCN1, SERP2, SEC62, ATP6AP2, MPPED1, MSRA, LANCL1, JADE1, ATL1, KIAA0232, LRRC73, ZMYND11, NDFIP2, SYT4, RAP2A, TTC13, SLC25A4, ENTHD1, MAP1B, POU3F1, ERH, SRP72, FOXP1, FDXACB1, CLVS2, BLVRA, DHX15, GNS, MTREX, VMA12, COG6, IDH3A, CSMD3, PRSS12, NKIRAS2, NDEL1, NOC2L, ZNF584, CYRIB, KIF9, ARL15, CEMIP2, SCG2, MTRES1, MET, NARS1, NDUFB4, KIAA0825, NOLC1, TMEM68, PPP1R7, YWHAQ, DISP1, XPR1, BTBD10, GABRB2, COPB2, UTP20, R3HDM1, MRPS27, ARMCX5, RGS7, DLG2, MACROH2A2, HMGCR, SLC22A15, CDC26, ST3GAL5, BLCAP, SYBU, EMC9, RBFOX1, MAP2K6, DNAAF4, PACRGL, TEC, SNX10, ARMH4, EML4, ACSL4, SOD2, NDC1, VTI1B, PSMC4, MRPL15, TCF24, MFAP3L, TADA2A, MARCHF4, WDR70, CCDC88A, HMGCLL1, MACIR, RASGRP1, ARMC8, SUPT20H, KIF24, SELENOS, RAD23B, GBA2, FBXL5, MED19, LRP1B, EGR3, PRKAB2, CCNYL1, DNAL4, RFC2, MED13L, HOMER1, SERINC3, TEX2, C5orf15, TBCK, TBC1D19, UCHL1, BBS5, TRIM32, IDH1, CAAP1, PAK5, PRIM2, TAF13, INHA, ATP6V1A, NPAS2, UBQLN2, PIP4P1, PSMD7, MGAT2, GRIN2A, MRPS28, STK4, JAKMIP1, PTH1R, SCG5, GBE1, CRCP, ST6GAL2, POLR2D, JAGN1, FBXO45, GPR19, CHP2, GDF10, RLIM, ARPC5, B3GALNT1, FHOD3, NDUFB3, G3BP2, ENTPD7, HOOK1, TDRD12, OSCP1, PHACTR2, DTX4, CPSF2, FBLL1, ZEB2, DPYD, TIPIN, ATP5F1B, CEP126, RALGPS2, MCTP2, GDE1, MLH3, CUL2, CFAP61, ACTR1A, CCT4, MAP3K7, SMS, CISD1, YEATS4, NCOR1, GPR52, ORMDL1, TMEM178B, FAR1, TXNL4A, PRDM4, SLC26A4, TCEA3, JPH1, NRDC, STXBP5L, NUDCD1, SECISBP2L, ANGEL2, PFN2, ATP2C1, GPR150, RNF14, FIG4, SPR, TRMT112, SCD5, OCIAD2, RPRM, CD200, ZNF844, LYPD6B, FST, AZIN1, MRPL45, PTK2B, TMOD3, PFKFB2, PDE4B, CDKL5, EPM2A, ADK, GPATCH1, SSR3, TCEAL8, DNAJC8, ITPR1, CYTH3, TTC9, SATB2, MSANTD1

Column: 42003_2026_10802_MOESM5_ESM.xlsx-ts_e42CPIZ_results-Unnamed_12
Genes (1992): NAV1, SLC1A3, OLFML2A, ARHGAP10, SDC1, ARSB, CGRRF1, ABL2, LYL1, TOM1L2, SLC35F3, YEATS2, FOXJ2, HES4, AASS, MYB, ANKS1A, CNOT3, LAMA5, DAG1, PTBP1, NUMA1, RAD51, CHD2, RGS10, HDGFL2, SSH1, CASP4, GPIHBP1, SNX5, TAGLN, MYO1B, TTYH3, COL6A2, SAMD4A, NUP214, EFS, TSPY3, VXN, SP100, FOXQ1, STC2, CTSB, TACC1, TMTC2, NCKAP1L, HIVEP1, ITGA6, MAGEL2, CCDC9B, PODXL2, EVC2, COL11A1, LEF1, SLC52A2, SOX6, WDR62, C1S, CALHM6, PHC2, SP2, TAC3, XYLT1, BAZ1A, SLC2A8, ZHX2, PAX6, SORCS2, NINJ1, NACC1, SYNDIG1L, CTSH, MARCHF3, RIPK4, DOCK5, SHC3, SOX13, RHBDF2, SHKBP1, BIN2, SBNO2, PEA15, ANK1, MAP3K14, PLPP2, RFX1, CD1D, CBFB, CCM2L, ADAMTS15, IFITM2, CD37, NOTCH3, GLUD1, CD19, CEBPD, ST8SIA1, ILF3, CREBBP, AIF1L, ANKRD60, MMRN2, BRF2, DBX2, HSD17B13, C1QTNF1, SELENON, RPL28, TIGIT, TROAP, SSBP3, MSI2, GSTZ1, ALDH4A1, ELN, GRN, ARHGEF11, STARD9, BGN, ZGRF1, INHBB, PTCH1, ZC3HAV1, MOB3B, LRRC9, LDLRAP1, CFAP100, TIMP2, PUSL1, WTIP, TLE2, NMBR, CHST3, TP53, ACVRL1, MEPCE, NGDN, APC, ITGA9, MEIS2, PPDPF, PHF19, CRTAC1, JAG1, PLAT, GINS4, FERMT2, KIF1A, DDAH1, EXPH5, ADAMTS8, AIF1, HOXB7, MCM3, GALNT12, CGAS, GPX3, VEGFA, CDK2, P3H2, LRIG1, P2RX7, TMC3, ITGB1, TP53I13, CCT8L2, SELENOP, AGRN, ARHGEF5, FCSK, RDH10, RIN2, PARD3, ANKRD24, S100A13, CCNB2, SH2B3, ZDHHC1, TNK2, NIPAL3, CSF3R, CCDC102A, GGTA1, STAB1, MMP14, GLI1, FBXL7, NRP2, POGLUT3, CASTOR1, PLLP, RILPL2, KCNAB3, FAXDC2, TRABD2B, PRRT2, LURAP1L, YPEL2, TAF4, LAMC1, HAS1, SNRNP70, TUBD1, FAM117A, NPHS2, ZNF703, RAI1, SOX10, ADGRG2, PGGHG, PMP22, KMT2C, DDO, ANGPTL2, HAUS4, EGR1, GKAP1, ACSF2, CDH22, AK4, P2RY13, CD53, TFPI, ZBTB22, ITGB4, PLEKHO2, ZFHX3, MED12, DCST1, PEAK3, ZSWIM4, MMD2, BOC, GRIK4, FSTL1, REEP6, GPRC5B, ZSCAN30, SCUBE1, DKK3, PTPRZ1, PRKX, NOTUM, SOCS1, CMTM5, WHRN, IL13RA1, LAPTM4B, SPRY2, ABHD4, TBC1D17, EFHB, MCF2L2, NCAN, GAS2L3, SOX1, GPR137B, SLC7A8, GNAT1, ANXA11, GMPR, DOCK1, MAP3K6, RASSF4, TXNRD2, EIF4EBP1, NRARP, SPEN, COL9A1, CACNG4, NCF1, ALAS2, EIF3F, CREB3L2, CD14, SPATA6, NPC2, GSE1, CUTC, CD84, XAB2, BAIAP3, SLCO2B1, IL6R, SEPTIN8, VWC2, IQSEC1, FGFR2, ASCL5, LITAF, KCNQ1, CYP8B1, DSCAML1, TNFRSF1B, SUMF2, KCNMB3, JAM3, KHSRP, PTK7, NDN, SEL1L3, TIMP3, PNRC1, STK17A, KIF2C, SYT2, SDC2, SLC1A2, SZT2, FANCM, ZBED1, IL10RA, POU2AF3, SOX21, PPARGC1B, LY9, SUSD6, LAIR2, RHOG, TGFA, PIEZO1, IER5, LTBR, UGT8, SIK1, NFAM1, NINJ2, SOX9, LYN, TCF25, SDK1, EVC, IGF1R, CD300C, KCNK3, PEAR1, CHRD, GDPD2, IRGC, XKR8, CIZ1, DAPK3, CENPE, ATP8B3, SOX8, SEMA6A, S100A11, PRKCH, ACTN1, WNT7B, COL1A2, VAX1, DOK1, PRKAG3, SPOCK2, RAB34, ADORA2B, CHST6, GBP1, PPIC, PLPP3, ABI3, UHRF1, CA14, FLRT1, FBXL14, CNDP1, MEGF6, EGFL6, MECP2, PCIF1, PLEKHG2, S1PR3, GPR37L1, ADAMTS19, ATG10, MIS18A, FGFBP3, CRB2, SPOCD1, TSKU, NGFR, ZC3H3, DNM2, GRAMD2B, ARAF, TLR2, FRS3, TTYH1, PIF1, SULF1, CNTN2, RASSF10, FKBP10, SLC14A1, SPPL2A, SPTBN5, TSC22D2, RAP2C, AQP5, ITGAV, EPOP, SEMA5A, TLR4, TSPAN8, NFIB, WDFY4, RCN1, LEMD2, LAYN, EVI2A, XRCC2, HLA-DRB5, ZFAND3, TOX2, PXN, ALOX5AP, TMT1A, SFRP2, PLBD2, PYCARD, MPRIP, SPEG, SNX1, COL1A1, MYO7A, BARD1, NID1, GALNT17, ARHGAP42, GPRC5C, ADAMTS17, DLX2, SLC15A2, MFAP4, SKIDA1, SKAP2, RGS16, CRTC3, CPT1A, TRIB2, PCK2, CHPT1, RASSF5, DIDO1, AKAP13, CAVIN1, TCF12, FGF1, OAF, GATAD2A, P2RY12, DBI, CUTA, IRF1, CRB1, REST, APBB1IP, GREB1L, DMP1, TGIF1, DCLK2, LHFPL2, BMF, AKT1, GRAMD4, FOXO4, KLF2, SOX18, GPR153, CGNL1, PON3, ITPR2, PARD3B, CRAMP1, COL4A1, VWF, PLS3, TBX1, TGFB3, CALCOCO1, SETD1B, ARNT2, C1QL2, MYO9B, ADHFE1, RAMP1, KITLG, NFIX, ITPRIPL2, RASA4, GSX1, CYTH4, ATP9B, IL11RA, ERAP1, HDGF, CSF1R, OPRD1, ZBTB46, SLC4A4, VEGFC, SCUBE2, TBR1, NSMAF, PIMREG, PDGFRA, STEAP3, PLXNA2, DEPDC1B, DNAH6, CCDC187, CDCA3, GSN, PLAG1, ENPP6, HAVCR2, GPR101, JSRP1, DOCK2, ATP8B1, LGALS9, ZNF385C, AGO2, TMEM94, RASD2, ROR2, DNMT3A, PMP2, ATG2A, SRRM2, ETV5, HSPG2, HES2, ALDH8A1, BSN, PTPN14, SLC27A1, ROR1, PENK, SKAP1, EMX2, GLRA2, SYNE2, CCSER1, ENPP2, GAN, SLC25A37, COL6A1, STXBP2, ADGRD1, KIAA1958, TEF, ZCCHC14, CLN6, NFASC, MYBL2, PADI2, PML, SYT10, TMEM45A, SH3D19, FHOD1, RELA, E2F1, EMID1, KCND3, ZFP36L1, ASAP1, RIPOR2, MAN2B1, DAAM2, TRERF1, KLHL6, EPB41L4B, TRPM5, MXD3, SSPN, NUAK1, ASB1, EGLN3, ADGRG5, AKNA, RSPO1, ALOX15, SSTR4, ANP32E, NDRG2, SEMA4D, BCL2L12, CTHRC1, TPP1, RECQL4, GHDC, APC2, MDFIC, PBK, ZC3H18, HRH1, TAL1, STON2, PRRX1, NUDT1, TF, OBSL1, GPR146, GTF3C5, EPB41L4A, LILRA6, TNFAIP8, CSNK1E, PARPBP, AHNAK, JCAD, TMEM38A, PLEKHG1, XAF1, PDGFRB, RGS18, SWAP70, NTN4, TWSG1, HMGA1, PDK4, SLC17A8, DHX34, CYP2R1, KIAA0319L, EHMT1, ADAMTS7, SMOX, PMCH, ITGB5, ADAMTS10, NTSR2, MAPK4, TEAD1, DOT1L, SALL1, ID3, PLCD1, ASS1, TTC34, NDP, NACC2, CD44, CRTC1, IGDCC4, MEFV, ZNF395, DMRTA2, MGLL, CHST2, LCP2, FSTL4, HTR1A, VARS1, CRYZ, DRAM1, CTBP1, SLC15A3, PLAU, HPCAL1, GLI2, EZR, TEAD4, AURKB, TSPAN15, TIPE1, HDAC7, CSF2RA, BTG2, STARD10, MAP4K4, AMZ1, SKA1, TEX14, GAD1, SMAD6, CD93, RHOBTB3, ADAMTS14, DCT, PTPDC1, TLN1, CHST1, CHD6, VASP, MAN1C1, ANKRD34C, ZNF777, CD74, COL5A1, FOXO6, CTNND2, FAM222B, PATJ, IGDCC3, ZNRF3, USP28, DOK7, TCF7L1, C1QB, ZNF687, TLR7, ASCL1, SPP1, TBL1X, NPL, MINDY1, ERVFRD-1, IL4R, GBGT1, SLC13A5, HES1, POFUT3, CBFA2T3, LMNB1, SOX11, MAPKAPK3, EFHD2, GCNT7, ZAP70, NES, KIF18B, EDNRB, BTBD17, EXOSC9, PARVG, SMOC2, CA7, TKTL1, CSAD, EEPD1, KCNMB4, KREMEN1, DPP9, CNN1, SMCO3, USHBP1, SHD, RTL10, NAPSA, SRPK3, TNFRSF11B, ARHGEF17, SLC25A21, CDCA7, TRIP10, NFIA, PLCG2, RIMBP3, FANCC, EML6, ASAH1, GTSE1, PDE2A, PSAT1, GRIN2C, SPARCL1, MTBP, ITPR3, THSD4, ACO1, RRBP1, PARP9, NKX1-2, GATM, IQGAP3, QSOX1, DLX5, PIK3IP1, SULF2, GIPC3, HSPB1, JADE2, ARSG, CD164, ABL1, TNC, BSG, TSC22D4, PRDM16, LZTS2, HCK, GARIN5A, PTPRU, CAPN15, TYROBP, CLDN1, ZYX, PHGDH, NTS, SRRM4, MOXD1, PLCB3, ID4, TNS1, TJP1, MEIS1, TTYH2, CERK, MAFF, USP36, DGLUCY, SGSH, KATNAL2, UACA, FCGR3A, RGCC, BICRA, SYK, HJURP, GCDH, MOB1A, RFTN2, CDC42BPB, VAV3, OLIG2, TMPO, ZNF474, ISM1, MRPS18A, TYMS, RASGRP4, RHPN1, IRF2BPL, MED15, OGFRL1, MEF2D, RBM20, DOCK6, CIB1, TRIM71, ZIC3, HOPX, TMEM204, CHRNA5, HEG1, PPM1F, NHLH1, IFIH1, CNTLN, CCND1, TNRC18, PDYN, SRCAP, TIMD4, ADCY4, SLC43A3, LTBP3, MLPH, CHI3L1, PDLIM1, MMP15, GSTM1, FAAP24, PREX2, FNDC3B, RXRA, TCF19, CEP250, FNDC5, SEPTIN9, MAVS, HCFC1, RAC2, FYB1, CIC, TIMELESS, KCNE4, SLC5A2, ARID1A, BUB1, PLA2G6, VSTM4, KANK1, RRAD, CCN4, KLHL3, CRHBP, TENT4A, PCBD1, KBTBD12, BSDC1, CLDN5, GYS1, FZD9, MYO10, SLC6A20, FA2H, CLSTN1, AQP1, PKD2, LFNG, LHFPL3, SLC17A1, FERMT3, LRP8, LLGL1, CCR1, DLL3, FREM2, MANSC1, POLG, ZNF319, PRAG1, CARD10, NFATC2, ALPL, OLIG1, RHOD, FYCO1, ZIC5, TNFRSF14, IRF2, LMF1, EDARADD, NDC80, MRC2, ZGPAT, FGR, GLB1, NT5DC2, COBL, FPR2, HSD11B2, KDM3A, ABTB1, IGF2BP1, NFE2L2, TMPPE, BEST1, GLUL, TOMM40, CLU, CACNA2D2, KIF14, HIF3A, SEMA3G, CABLES2, PTAFR, VGLL4, CARMIL1, CD180, ESRRB, PLA2G12A, TSC2, PEAK1, PLEKHG3, KIF19, TPH1, MTR, NRIP2, TBXAS1, YBX2, PCDH15, SMIM1, P4HA1, VSIG10L, ALS2CL, ARHGAP44, ARSA, GPSM2, ARHGAP30, PTPN4, JUN, ATAD2, PAMR1, CEBPB, NEDD1, MEOX1, CDKN1A, DENND2A, MMP25, DERA, ZMIZ1, TLR8, SH2D3C, CCHCR1, TCF7, GMFG, CASKIN2, NPPB, DDIT4L, ARAP3, CITED4, SLC37A2, SEC16A, TRIM5, CITED1, IL2RB, MED12L, LOXL3, ATP11A, ELFN1, TMEM134, ARHGAP17, GNA15, MYORG, MXRA8, SCAF1, CRABP1, SPHK1, TBC1D8B, ADGRB2, M1AP, ENPP1, PTPN13, GSTM2, SHROOM4, ATP1B2, ADRA2C, TMEM273, DEPDC1, CHAF1A, SPAG5, MTUS1, RACGAP1, SLC9A1, CBX4, CXXC5, SPPL2B, WNT11, SMARCAL1, WDHD1, PLK1, EAF1, DISP3, TSPAN32, DLG5, SYTL5, HR, CDCA7L, NYNRIN, HHEX, PRKCSH, RNF7, LY86, DNAH17, SASH3, ZCCHC24, DUSP16, BUB1B, ETS1, ZNF467, PCED1A, IRF7, AQP4, SLC25A18, SLC39A1, POU3F4, LRP5, CENPF, BMP4, SUCLG2, SCPEP1, ALG12, CTSC, MERTK, NUAK2, EMP2, MFNG, SAMD4B, FAM89A, ATP1A2, SLC38A3, ELF1, CENPN, FIZ1, TAF10, ESPL1, KLF3, SIRPA, FGD2, SCRT2, PRDM11, ABHD2, ARHGAP19, BMP1, SCD, MORN3, FRMD4B, CDK15, LIFR, SDK2, LPL, IRF5, SPRY4, GLI3, SP1, FBXO3, ZNF792, PLEKHF1, TCF7L2, STK32A, FIBCD1, EPN2, POLA2, NOTCH2, MRAP2, AZIN2, COL5A3, ELF4, FOXO3, RASL12, HEPACAM, IKZF1, ITIH5, SPARC, RHOQ, SLC4A11, CDC42EP1, GMEB2, RNASET2, RBM33, SOX2, TTLL10, GALNS, RXRG, CACHD1, STX6, IGFBPL1, TINAGL1, LPAR4, GPX8, PLSCR4, CHTF18, STK10, RAB40B, MBP, SLC2A1, APPL2, NFKB1, VAMP5, EPB41, CACNA1I, CREB3L4, EDAR, MSI1, FIGN, LYSET, WIZ, LMO3, ATP11B, FOXJ1, PTPRG, FUBP3, PYGM, ADORA3, NEUROD4, TOP2A, NOTCH4, KAT2B, EYA4, DLX1, MCHR1, MEGF11, EHD2, MAP3K20, BMP7, DSP, OPTC, TREML1, MINDY2, ZBTB7A, RPTOR, EGFR, SLFN5, KCNN4, GSTM3, HACL1, H2AX, NKX3-1, ANTXR1, SHB, ARHGEF40, TGFBI, SH3TC1, ZNF423, ECE1, CAPG, BHMT2, TNFRSF19, TMEM42, SRXN1, EP400, ATN1, INPP5D, SEC31B, MPP2, ESPNL, KLF15, PGF, MEGF8, SREBF1, CD9, KIR2DL5A, SLC1A5, KIF1C, SEPTIN2, ECT2, COL27A1, ARHGAP4, BTG1, TMEM132D, NRP1, GARRE1, FZD2, KIAA1614, CST3, EGLN2, CDK1, EDNRA, HIC1, RAB13, COXFA4L2, CLDN3, SPART, SPI1, SIDT2, WASF2, ADAMTS4, GLDC, TMEM98, CXCL14, ELAC1, DISC1, GRIK5, FOXN4, ZC3H7B, TRPC4AP, CD2, CELSR1, DCBLD1, LRRC25, RBM38, BATF, ACSS1, RNF144A, WNT4, ATP10B, KIF27, DIPK1C, PRKCD, PHLPP1, AMOTL1, BCAR1, PLP1, GADD45G, TMBIM1, CBR3, KL, ZBTB7B, MT3, ARSL, PRTFDC1, CDH3, KCNJ10, ARFIP1, PPARA, P2RX4, IL17B, INSL3, CDK18, PLOD2, RNF44, MCM5, FOXF2, SLC39A12, CNTFR, ADSS1, ALDH1L1, MFSD12, CALCRL, USP40, VPS9D1, ITGAM, CARD11, RSPH9, SMAD5, SMAD9, FHL2, FRMPD3, E2F7, STC1, TLCD1, ATG7, CCDC180, RASSF9, MID1IP1, APOD, ZFPM2, RFX4, HAUS8, ZHX3, GGN, TLK1, KIF13B, TMEM243, COL18A1, PITPNC1, E2F8, QKI, EP300, GATA3, HSPB8, CLEC6A, FOXD1, STK32C, PTPRC, TRIM35, IRS1, SMPD4, MEX3D, DNASE1L2, KLK1, CASP10, VWA1, MLF1, RBM47, COLGALT2, SYTL3, CHDH, MYH9, PITX3, AMPD3, LAT2, TK1, GABRE, RAB20, HSPA12B, PRKD2, ZNF503, EOMES, ARHGAP29, TIE1, HSD17B2, E2F2, GRHL3, GAS2L1, AJUBA, PLSCR1, IL1B, MANBA, ITGA3, ID1, PALS1, FCER1A, CCNA1, NID2, ALDH16A1, SLC7A9, NRXN2, NHERF1, P2RY6, PRR5L, TMEM132C, OTOF, SYDE1, CDK12, SLC4A2, FAM181B, RGS11, CYP2S1, ADCY7, FCRLB, RAB11B, CYB5R2, RFTN1, FOXP4, XRCC3, HIP1, TGFB1I1, IDUA, RNF122, DNAH1, ARHGEF15, EVI5, CLEC4E, MPO, MBD6, PREX1, LRP1, TANK, TMPRSS5, SZRD1, BATF3, GAS1, SLC6A12, HMBOX1, TACC3, CTSA, PPARD, WNK1, REPIN1, EZH2, NXN, HGF, HPSE, CDKN3, TAMALIN, TIMP1, PDLIM5, DDR1, IBSP, ST18, CREB5, DGCR2, OSMR, PHF13, GAMT, RBMS2, DPF3, ATG9B, SGMS2, LPIN3, IRF2BP2, RYR3, GIGYF1, IKZF2, MCF2L, ZIC2, SLC38A4, DAP, GPR179, SASS6, FRYL, SAFB, SELPLG, SLC7A2, SIPA1L2, WWTR1, SGO2, ANXA5, MAB21L2, ETFDH, PTPRS, ARHGAP25, POLA1, PDE8B, GUCY1A1, MYT1, SLC49A3, RCC2, ENTPD3, HBQ1, NECTIN2, WDR86, NCAPG2, PDGFRL, WIPF1, CCL27, BCAM, NGB, UNC93B1, CYGB, COL3A1, PLCG1, CD82, STIM2, SAPCD2, CAVIN2, LCAT, WFS1, YAP1, SLC9A9, ZNF704, PIK3CG, FAM110B, CTNNA1, SHISA5, BEND7, CENPS, CXCR4, TUBGCP5, CDKN2C, LIF, CDH24, VPS37B, AUTS2, IRAK2, MCM7, TRIM66, WNT3, DLL4, KIF15, SLC6A11, TRAF3IP2, TRIB1, ZNF618, PLEKHA7, EPAS1, SF3A1, ABCC8, NT5E, UPF1, RERE, CD300LF, CPNE5, EGFL7, DNMBP, NXPH4, FGFR1, RND2, ENG, LPAR3, CHEK2, MCAM, CABP7, C1QA, PXDN, SPSB1, PI16, CDH5, IRF8, SFRP1, ASAP2, TRIM47, MME, PDGFD, ABCA2, B3GNT5, CD248, RNF144B, SOX17, ATOH8, PNKD, RPH3A, LENG8, FGFR3, DCP1B, SEMA3F, CNR2, TRIM56, MCTP1, BCL9L, NKX2-2, TPPP2, HPGD, KANSL3, CUL7, TRIM8, SLC46A1, MYLK, PAK4, DEPP1, PLEKHH1, SRCIN1, GPT2, CXCR6, B3GAT2, TFEB, SP9, GSTT1, MCM10, HTRA3, NFIC, TENM4, STAC2, GIMAP4, MAP3K1, FLI1, SLC39A13, OGFOD3, PDGFC, HEPH, CORO2B, TPM2, TBC1D4, GAS6, RAB7B, IQGAP2, MAML3, C2CD4B, TMEM275, ALK, HTR7, IKBKE, SWSAP1, GIMAP7, ZCCHC3, KLHL5, NPR3, CYBB, SELL, MAP6D1, PIK3R2, FCGR1A, RFWD3, CD48, PKN2, RASSF8, KNDC1, DAB2IP, RUNX1, SHCBP1, SLC6A1, ITFG2, OTUD7B, MGMT, CYP27A1, CPAMD8, CD86, NCF2, CYP11A1, EYA2, HTRA1, PTH2R, ESYT3, BRCA1, TMEM102, SNX8, SCNN1A, POLR2A, PLEKHM2, GGT5, TFAP2C, RLBP1, S1PR1, PLD1, RDM1, NEIL3, TMEM123, UNC5B, ABCA1, NECAP2, AGTR1, CBLN2, CTSD, HLA-DPA1, ANKRD22, TM6SF2, ITPKB, TSPAN33, ASB2, TMEM225B, FEM1A, FOXG1, SARDH, GAA, SYT12, TJP2, YJU2, BRD1, CSF1, SMOC1, SCUBE3, DRD2, ANKFN1, EMC10, PHF21B, PLEKHH3, LMO1, SDC4, MSANTD2, NPAS3, ACTA1, APCDD1, PPFIBP2, CSF2RB, EDN3, KLK5, TRIM9, ZFHX2, GMEB1, ATP8B2, TMPRSS2, ARID5A, TCN2, PDGFB, FANCA, GIMAP2, SLC2A12, MEGF10, PRRT3, RCOR2, COL11A2, HK2, PLOD3, SLC39A7, SLC16A3, AGO1, TMEM51, KANK2, TTC36, HLX, STING1, ABHD15, SMO, CBX2, DPY19L2, GIMAP1, HDAC4, PHF2, ARX, FKBP9, FLT4, ZBTB7C, ANKRD63, CEP55, ENTREP1, SLC12A7, MAML2, CHD1L, PBX3, ITPRIP, EHHADH, GLP1R, STAT5A, SPRED2, KIF20A, TMEM63A, NEK7, UBASH3B, SGO1, STAT6, IL17RB, RMI2, TRIL, ADAMTS1, INPP4B, ARHGEF37, TTC31, MELTF, NR2F1, B3GAT1, TM4SF1, ARHGAP24, FOXN3, HEXB, RGS8, SUFU, ZNF524, ATP10A, PHYKPL, PAG1, COL4A2, ABCB10, EEIG1, C1QTNF3, MYZAP, SP8, GALNT10, LRSAM1, PRRC2B, KCNH2, WNT5B, RGS5, LARP1, EDN1, CHST14, HIPK2, TANC1, DYSF, CALB2, FLNA, AKAP17A, PELI2, KNL1, CA12, CDC14A, FAT2, EHBP1L1, NAGA, RFLNB, BRD4, CYTL1, TEAD2, NXPH3, INSM1, BRINP3, KCNJ12, SLC7A7, RASA3, TIMP4, PLXNA4, VGLL2, TPM4, INPPL1, POLE, DES, UNC5D, DLL1, RTKN, KRT28, SERINC2, B2M, KIF26A, DGKG, RPS14, RUNX3, FOLR2, STAT5B, ARAP1, TMEM131L, CCND2, INKA2, FAM120A, COL4A4, HEY2, BCHE, PIK3R6, ESCO2, KNTC1, TMEM176B, ZBED3, ZIC1, NHERF4, ROBO4, ZNF385A, BLNK, GFAP, ANP32B, NCF4, PCLAF, ZNF646, ANGPT2, GIT2, P2RX1, CHRNA4, EPB41L5, RADIL, NTN1, SGCD, AP3B1, KSR1, ARHGEF10L, SAMSN1, DZIP1, LRRN1, AK5, TMEM178A, C1RL, ADRA2A, SPATA13, LRP4, BAZ2A, METRNL, ZFP36L2, CHRNA3, DGAT1, NR2E1, AFG2A, VDR, ARHGEF26, PRR11, BCAN, MS4A4A, SCAMP4, LRRK1, GPR84, TLR1, PKD1, MIS18BP1, ZEB1, SLIT1, ITGB8, FHDC1, CSRP1, ARID3A, NHLRC1, ST8SIA5, GREB1, INAVA, CDC14B, TSPAN11, TEP1, UNK, NFATC1, VIM, GJA4, FNBP1, FZD8, CTC1, CASP8, ARHGAP27, PHYH, NLGN2, CNNM2, GM2A, PDPN, COLEC12, PRMT1, KLF13, MGME1, ALOX5, STRA6, SYNPO, B3GNT7, CNNM3, HMG20B, LAPTM5, KCNJ16, THEMIS2, ADGRG1, CDON, KIAA1549L, ADIPOR2, HEMK1, ADRB2, CDKN1C, SETD5, ABTB2, TXNDC17, MCC, ARHGAP9, ITGAL, FBRSL1, ZNF34, RREB1, RPL13, FAM163B, SLC6A9, SLC8B1, MMP2, RASD1, GLDN, PCDH12, PPP1R36, TMC6, GJA1, COL2A1, DNPEP, ADAMTS18, TSPAN12, CCN1, SPECC1, MGST2, TANGO6, SEMA5B, TRAF3, BHLHE41, PALLD, GPR107, BCAS1, FOXC1, CLDN11, C1QL4, NPNT, AMER2, DIS3L, GYG1, CLEC12A, MECOM, ITGA7, THPO, RALGAPA2, SF1, NEK9, LIMS2, LGR5, CECR2, GEN1, VSIR, CHADL, TBXA2R, MELK, MYRF, NCAPG, KCNA4, CHD7, KANK4, FAM181A, KIF11, ING5, EPHB4, IGFBP7, PARP12, TGFBR2, MYH14, CLEC2L, F3, AP1B1, PTX3, FLNC, WIPI1, LHX6, ALDH7A1, AFAP1L2, PEF1, LAMA1, CENPA, EPHA2, GP9, ELK3, HADHB, CDC45, CTSZ, CDKN2B, MYH11, CX3CR1
